Paper: PMC6952950
Gene lists read by software from the paper's tables and supplementary files (Rummagene). Names were converted to human gene symbols, whatever the organism studied; row order is not kept.

Column: cells-08-01536.nxml--Marker_Expression
Caption: as such [180,184,216]. Nevertheless, microRNAs have been shown to modulate CPC functions [217,218,219] (see **Table 3**)  Role of microRNAs in CPC biologymiR-21SFRP2MEIS1ATF2HDAC4GATA4Not reportedCMsMEF2CDLL1ROD1N-RASCELF1miR-22YY1MYODmiR-206PTENBIMmiR-155miR-221miR-1
Genes (6): NKX2-5 ISL1 KDR TBXT ABCG2 WT1

Column: cells-08-01536.nxml--Differentiation_and_Functionality_Potential
Genes (5): MESP1 NKX2-5 KDR WT1 ISL1

Column: cells-08-01536.nxml--MiRNA_Involved
Genes (13): HDAC4 MEIS1 ATF2 BCL2L11 MEF2C GATA4 YY1 PTBP3 SFRP2 CELF1 MYOD1 DLL1 PTEN
